Source: Rummagene, which extracts columns of genes from supplementary tables. Genes are given as human symbols even where the study used another organism, and not in the table's order.

Genes (11): CCN6 CDKN2A KMT2B BLM DNM2 IGF1R PMS2 TRAF3 ETV6 TYK2 NLRP1
Column: vdad125.nxml--Unnamed_2
Caption: tumor tissue (Table 1), but not in the PNF or the normal liver tissue (**Table 2**)  Other coding variants present in normal liver, PNF, and MPNSTGenePMS2BLMCDKN2ADNM2ETV6IGFIRKMT2BNLRP1TRAF3TYK2WISP3

Paper: PMC10576510
